Paper: PMC10246439
Source: Rummagene, which extracts columns of genes from supplementary tables. Genes are given as human symbols even where the study used another organism, and not in the table's order.

Column: cbm-20-385.pdf-1-E2F1
Genes (9): FOXM1, E2F4, SP1, ZHX2, TFDP1, ARID3A, TFAP2A, PTTG1, E2F3
